Paper: PMC4510444
Source: Rummagene, which extracts columns of genes from supplementary tables. Genes are given as human symbols even where the study used another organism, and not in the table's order.

Column: mmc4.xlsx-LC-MSMS-Gene_names
Caption: Supplementary Material
Genes (1742): DYNC2I1, RTCB, PSMA3, MRPL28, UBL4A, RNF2, HLA-A, CPSF1, PER1, PPOX, MELK, ODR4, SERPINA12, FARSA, GANAB, GSN, IRAK1, PDP1, SETD5, GMPPA, DHFR, TMEM161A, COPS4, RANBP2, PHB2, PSMB1, MRPL53, MRPL37, DIPK1B, CDKAL1, PPT1, POLR2A, MRPL34, MGA, YWHAQ, NUP188, HADHB, ZNHIT6, NEU1, NAMPT, OBI1, DDA1, EEF1B2, ZDBF2, TEX264, YWHAG, RPS6, GGCX, AFG2A, DHX8, SLC7A5, YME1L1, MRPL33, CAPN1, SENP1, VDAC1, YWHAH, ZRANB3, VPS4A, RPS28, MAST2, NDUFS7, NEDD8, LRCH3, DECR1, PFDN6, PTDSS1, SNRPF, STRBP, USP37, C1orf198, SP1, HNRNPUL2, MRPL46, EEF1E1, TRIM9, RPLP2, RPL30, PHB1, DHCR24, RPS18, IMPDH2, HNRNPH3, PPP1R15B, ACTR1A, RAN, PBDC1, YWHAE, ESYT2, RPL10, AAAS, TARS2, BTRC, MLF1, NDUFS2, MGST1, BCOR, MRPS21, KRT6A, MAGED4, TMEM165, TAB1, HSPD1, PGRMC1, NYNRIN, EFTUD2, SKIC3, COX5A, DENND4A, STIP1, ZC3H18, SNRPD2, WDR74, LCOR, ARL1, SEC22B, PTPN14, MYH10, SMG5, FPGS, RPAP3, RAB11FIP4, MSH6, MTBP, SMN1, CDK9, KRT80, RPL29, MRPL51, SPMIP4, CLSPN, TRNAU1AP, CRY2, CHCHD1, SARS2, COLGALT1, KRT78, UQCRC2, FLNC, AFG3L2, MTHFD2, TMEM263, ATP23, HNRNPH2, HLA-C, REST, CNNM3, TANGO6, PCBP1, THRAP3, LPCAT1, GTPBP6, AURKB, EIF2B3, NDUFA8, MRPS31, TUBGCP4, HSPA5, ZIC2, SUN2, IARS2, SLIT2, VBP1, POLR1A, PI4K2B, TMEM70, RPL21, TIMM8A, ZNF589, LPIN1, MYO9A, DENND4C, ZNF512, EEF1A2, CCT4, TRMT2A, ATP6V1A, DYNC1H1, HSPA4L, RO60, POF1B, CDC34, NDUFS1, GID8, RUVBL1, FAM53B, RPSA, MCM7, WDR18, FBXW2, TAF6L, ATAD3A, DIPK2A, BCKDHA, RPS27L, DARS2, CNOT7, IQSEC1, VIM, LMNB1, SHMT2, UBE2R2, ABTB2, SF3B2, TIMM13, GBF1, ZCCHC3, AKAP11, SLC25A5, TGM1, NUP50, PRDX2, RBMX, BAG5, COQ8B, EML4, BSG, SF3B4, MRPS18A, DSG1, RBX1, TRMT11, TCP11L1, P4HA1, BAG1, UBE3B, RPS14, PANK4, DHRS7B, UBE4B, ATP5MK, FEM1B, MRPL42, NOC4L, AMER1, RPL12, ACBD5, JCHAIN, RPS12, PHGDH, ATF6, E2F7, MRPS18B, PRPS2, PALD1, NDUFA9, RPL37A, KPRP, DLD, CNOT11, MRPL15, COX7A2, CERS1, KRR1, THEM6, TESK2, CUX1, KDM2B, ERF, AMBRA1, TRIM28, LACRT, RAD21, GALK1, IPO8, SIPA1L1, TUFM, USP19, DENND6A, MRPL19, PDRG1, BCS1L, WDR82, TMEM33, TENT2, ECSIT, YWHAZ, TCAF1, PSMD4, PSMC6, MLST8, ALB, SEC11A, IGF2BP1, FABP5, LINS1, ZNF430, RHBDD2, HLA-B, TUBB6, AARSD1, STAT1, FBXL3, TRMT44, DYNC1LI1, ITPRIP, ISYNA1, LRRC59, HAUS7, DNAJC7, WDR11, TSEN34, MRPS2, MRPL48, RPS8, BLTP3A, SNAP47, KRT23, ENY2, XRCC3, NDUFS8, INTS8, POLR3D, ERCC2, SRPRB, YBX1, RPS15, PDK3, ARCN1, C6orf120, FASTKD1, GARRE1, SDF2L1, UHRF1, NRIP1, PLD2, KPNB1, QTRT2, RNGTT, NCDN, IFT140, RALA, URI1, TFAP4, ANGEL2, PATZ1, DHTKD1, ANKHD1, OCRL, RPS5, MAP3K7, RPS13, MRPL23, MYO9B, PLCH1, AAR2, POLR3A, MTPAP, TRA2A, NFE2L1, KRT15, INTS12, RCE1, MED16, MRPL49, LLGL2, RSU1, MAGT1, PIK3R2, BMS1, PPM1B, KNL1, SSH1, MT-CO2, MAP7D3, MRPS10, CLINT1, PSMD6, FECH, DHX40, MTFR1, D2HGDH, AUP1, S100A11, RPL18A, STK38, ALDH9A1, RBPMS, HASPIN, SRP72, KIF14, EFR3A, NUP98, STK3, SALL2, SERPINH1, POLR1C, CLTC, PSMB4, RPL4, CDK5, SLC25A13, PRKDC, DNAJA2, MARCKS, SUCLG1, MAN1B1, FNIP1, P4HA2, RBBP7, SKP1, GBP1, HNRNPD, GDAP2, ALDH2, WDR6, EVI5L, PLEKHG5, TMEM209, LLGL1, YWHAB, MRPS33, UTP14A, MRPS9, PFKP, CAD, FUCA2, CLASRP, PFDN1, SMTN, DDX28, FANCD2, NELFB, CKB, LPCAT4, HACL2, NUP205, ZNF644, FAM217A, PKM, PAN3, DAP3, DNAJB4, VWA8, POLR2C, CEP170, EML5, EIF3I, PSMD1, ATG2B, AMOT, HSPA4, EIF2S3, ENO1, MICU1, CCDC59, BAG2, MANF, ZNF655, TATDN2, PJA2, VARS1, COMMD4, GBA1, MYH9, NLRX1, LAMP1, PLEKHA5, TTC27, TXN, DDX20, EIF3D, RPL31, PRKAR1A, UBR5, SEC23A, MTERF3, C5orf15, KANK2, RPL6, FAM219A, DMWD, PRR14L, PASK, FASTKD5, RBM10, CTSC, PGAM5, TFB2M, COXFA4, SFXN4, PDHB, GPATCH4, ITM2B, CFAP20, PRPS1, POLR2E, HRNR, DGKE, KPLCE, POLD1, MRPL4, CENPL, ZNF395, RPS15A, NEK1, WDR59, CALML5, SBF1, FOXC1, DNAJB12, ATF4, STAU1, POLE, CDK5RAP3, DHX9, LTN1, HDAC1, PAF1, TIAM1, FASN, MRPS18C, TUBA1C, MRPL32, EXOSC2, CAPZB, ISG15, ACLY, RPS3A, WARS1, CDK5RAP1, TUBGCP5, KRT8, MAP7D1, LRRC40, HNRNPK, KRT14, LIMS1, RBBP4, OAT, MYC, CLTB, DHX15, NOP14, CNP, NOL10, ELMO2, GGCT, NGDN, YTHDF2, RER1, DTWD1, FAM120C, AKAP8L, CASP7, SLC25A10, MTMR1, PNKD, PDE7A, MUC19, FLII, DMAC2, PRRC2A, DYNC2LI1, LPIN2, LARP1, MRPL21, MRPL18, RALY, WDR77, GAPDH, ACAD9, RECQL4, SPRR1B, DCAF1, SPNS1, CTSB, PRRC2B, PPAT, FBXO5, RPL14, SPCS2, UXT, EMILIN3, SRP9, SCO2, HIVEP1, NGRN, GLI3, CCDC8, RPS11, ARG1, LARP1B, SLC39A7, HAUS3, CAT, TPP1, PTGES2, RCN2, PDCL3, CACYBP, RPL11, MCM3, POLDIP2, ABCE1, ADAR, NT5DC2, ECM1, ABCB7, XRCC6, ERH, PKP2, ATAD3B, RPS16, NDUFB4, MRPL24, SRRT, SUGP2, SRP14, CLPB, NCBP1, WDR36, LRCH4, HS2ST1, SUZ12, MRPL11, TBC1D4, SCO1, CTNND1, KDM3B, DNAJA3, DCAF13, CALU, PHLDB3, NOL7, CDC25A, PCMTD2, EMC1, SETD2, NDUFAF3, CDK1, B4GALT7, CCT2, PDZRN3, NOP9, RPP38, TP73, HDHD5, APC, TMLHE, CSTA, NAV1, SRSF9, TRAPPC8, ARHGEF2, CBX6, VCP, MOGS, SMARCD2, ZBTB5, MAPKAP1, RIPK4, SPRR1A, PRP4K, FOXN2, RPS9, YTHDF1, ZKSCAN1, MRE11, TACC1, SMPD4, RPL13A, TUBB, NISCH, VRK2, PFKM, CDIPT, ME1, AGPS, KRT1, ATG13, SSR4, UBE2G2, RUSF1, DUSP11, CCT7, PSMA1, MED17, NONO, PFAS, EIF4A3, FUS, MAP1S, AATF, NCCRP1, AKAP10, PRPSAP1, RPL28, RPL5, ILF2, SPIRE1, CBARP, TPI1, POLR1B, SFN, KIF18B, HECTD1, APPBP2, EIF3B, MAEA, ACTBL2, SPTLC1, RASSF3, PYGL, AP2S1, RIF1, NOP10, MTR, RING1, MAST3, GTF3C4, CLASP2, CHPF2, ZNF326, RBM4B, QPCTL, ACTG1, PPP6C, FUBP3, ARIH1, SND1, STK11IP, PER2, PSMD8, RPL10A, PDCD5, RNF34, HSPA14, RPL3, CACHD1, RBM5, ELOC, ARAF, PLAA, RADX, MRPL16, NAP1L1, GRM4, ZSWIM8, HELZ, CPD, GPRASP2, BTG3, PDCD4, DNAJC10, ZW10, WRNIP1, CDC25B, MAP7D2, IL17RA, MAGED2, NOL9, SENP5, RNASEH2A, FHOD1, UGGT2, PKN2, ATP5F1B, RICTOR, CHTF18, MRPL43, TELO2, TTC4, TIMM50, SDF4, CDK4, EGFLAM, EPS8, GCN1, CNIH4, PIGX, TSHZ3, MRPS16, STIL, NEFL, RAD51B, PWP2, NAT14, CNOT3, PCNA, FKBP4, CEP350, DMD, HSPA1A, ERCC6L, E2F6, TRAM1, BAX, SMG7, TMED5, HACD3, SINHCAF, SNRNP200, MAPK6, MRPL3, PSD3, TCP1, SLC25A3, RAB39A, SYNCRIP, MRPL39, IDE, GCAT, PLEC, PAICS, CRTC2, GPN1, RPS3, RARS1, BCLAF1, SEC16A, AZGP1, XRCC5, HAUS8, AIP, RPL9, METTL17, EDEM3, C2CD3, COQ8A, AFAP1, BHLHE40, DLG5, TIPRL, SF3B6, NRDC, HSD17B12, CAPN2, MRPS5, MTHFD1L, TYK2, HOOK3, SPCS3, PYCR2, OSTC, GNAS, BOP1, ATP5F1C, CDC42, FASTKD3, GCDH, KRT16, MRPS22, PYCR1, KRT18, WDR13, RAF1, PSMD11, RPL27, TAF1B, ZFR, RTKN, TGFB1, BCAP31, FBRS, SLC25A22, DGCR2, MRPL30, MAP2K7, IQGAP2, PIGT, UBE3C, CGRRF1, RPL8, EMD, CEP78, MTO1, PEAK1, FAM216A, RANBP10, HSP90AB1, ALDH1B1, NEK4, RUVBL2, IQGAP3, LDHB, KIAA1586, DDX5, PTS, CBX4, UTP4, PPHLN1, MKI67, PCGF6, CCAR2, L2HGDH, MRPS17, FLCN, RPL24, TASOR, PPIL3, DHX16, CDC45, DHX38, PSMD3, RMND5A, DDX51, NDUFB10, MRPL50, TSPYL1, KRT77, GATD1, RPUSD3, SLX9, TMCO1, JUP, MRPL38, MYO10, CTU2, NCAPD3, BLMH, WDR62, SLC27A4, RPL18, HSPA1L, ALDH18A1, MRPS24, DNAJB14, INTS6, BAG3, PCSK6, MED12, MRPS12, DYNC2I2, EIF3J, BYSL, RPL15, ZNF195, MATR3, HNRNPR, MRPS11, C1QBP, EIF3E, RARS2, PDCD6, ACADM, UBL7, FAM53C, WIZ, HSPB1, KRT10, RAD51C, TUBB2B, ILF3, KHDRBS1, PARP1, TKT, NUCLEOLIN, EEF2K, TRIP13, TMEM131L, INPP5K, CENPH, SEC61A1, FAM193B, HSPA9, NMD3, TRMT1, PRH1, PPP2R1A, IDH3A, SACK1D, PCGF5, SAR1A, DMAP1, TARDBP, FLG, PSMD12, RPTOR, COPS8, MASTL, FBXL12, DHCR7, RAE1, COPE, ESYT1, STK4, YEATS2, ABCF2, HLTF, NME3, POLRMT, MAX, RPS27, NUP37, RPL7A, SMC3, ACTR2, MECOM, HSPA8, TRIM32, NFE2L2, NUBPL, PIK3R3, PALM2AKAP2, LRIF1, MRPL27, PFDN2, CCT3, DHX30, CLPX, PSMC5, HSD17B11, KRT3, BCKDHB, ATXN2, DKC1, NOP58, ALG13, DDX52, PPP4C, TARS1, KRT5, PSMD13, WDCP, SLIRP, ETFA, ZNF146, TRUB2, KPNA2, HNRNPH1, FBLN1, PIK3C2A, N4BP2L2, HNRNPF, COL6A1, ELP1, CHEK1, GTPBP2, STX5, TIMM44, WDR37, ANKMY2, PREB, MCCC2, WNT3A, KRT4, ZBTB34, TBC1D2B, HERC4, PSMG1, PRR5, PKP1, NSUN2, NTPCR, CDC42EP1, CYP51A1, RAB29, TUBB4B, TUBGCP2, NUP214, MCM4, PSMD14, PCID2, HADHA, NUP88, CCT8, SBSN, CDKN2A, VPS33A, NARS1, PABIR2, TUBB3, APEH, ZNF24, DDX27, RBMXL1, GEMIN5, MRPS30, GTF2IRD1, COPB1, DNAJA1, PABPC1, GLG1, FAF2, LARP4B, FBXW11, RCC1L, TRIM33, CCP110, MAPK8IP2, SCFD1, SAV1, AGK, ECT2, ASPH, PCDH7, CASP14, PRDX6, MTFR1L, SLTM, FLG2, LAS1L, RFC2, FBL, UQCRQ, DNAJB5, RELA, ZNF3, CSNK1D, DARS1, PSMB2, ESS2, NRP1, PARS2, FKBP5, CHTOP, ALDH5A1, CPS1, ADNP, RPL27A, KIF20B, WEE1, SLC25A11, TOR1AIP1, NR3C1, COPA, MRPL2, KIF4B, KRT19, DCAF8, SF3B1, GGT7, AHCYL2, KIF11, NUP153, MOV10, GNL3, GEMIN4, RPL23A, PTCD1, RPAP1, DSC1, MRPL40, ELOB, TTC14, PSMA4, MDH2, PCMT1, HAUS5, TUBGCP3, GGNBP2, KIAA0232, CHP1, IQCB1, PSMC3, SSRP1, S100A9, AKAP8, P4HB, IVNS1ABP, ALDOA, FOXG1, SMC4, MAP7, ARMC8, EEF1G, EIF2B4, RPUSD4, NDUFS3, KRT9, ARHGAP12, RPS24, IGF2BP2, KIAA0586, SEC61B, GDI1, LARS1, MRPS27, COPB2, POLG, RNF115, ASCC2, GUSB, ELP2, WDTC1, PSMC1, IFT56, COPS6, IDH3B, PDHA1, DYNLL1, EIF4G2, UPF1, LGMN, TCERG1, NUP133, GLA, TUBB2A, RPL19, INTS1, LYZ, HNRNPUL1, SRP68, PFKL, FAU, IRS4, DYNLRB1, ITPRIPL1, GSTP1, PLEKHM3, KCTD12, COX20, CDK18, HOOK1, MRPS35, ZNF106, ARMC6, UBE3D, PSEN1, UBA1, PRPF39, TIMP3, FOXRED2, USP54, HJURP, SPART, CISD3, WWC2, HDAC2, OSGEP, SBF2, MLLT11, NAT10, MCM5, PRDX1, CNOT8, SRP19, AIFM1, CNOT1, NUP107, LRBA, SDHA, CHAF1B, SNW1, MAP3K5, YTHDC2, MARK3, KTI12, ZNF100, IARS1, PSMA5, DDX21, PSMA6, KRT2, KRT13, LDHA, BBS1, BORA, GART, MAD2L1, BAG6, CDC6, THAP11, ARF4, HPRT1, NDUFAB1, CCDC137, MSI1, UTP15, ATP5F1A, GPATCH8, UBR4, NDUFA13, AARS2, NEK3, HNRNPM, APOA1, NKTR, MKLN1, CTNNB1, COPS3, OGT, HPS6, CKAP2, TUBGCP6, MKS1, ATP6V1H, HK2, PTPMT1, DPM1, MRPL9, TROAP, HEMK1, RAB39B, TIMP1, ENPP1, TUBB4A, NUP160, DAZAP1, NUP85, GRIP2, MON2, VPS13C, SUPT16H, MRPL41, FLT4, EZH2, GDI2, SNRPD3, LAGE3, PSMB3, NIP7, ACOT8, ERLIN2, NUP93, MRPL35, GALNT12, MRPL45, DNAJC3, CNOT2, DPH1, SSBP1, HNRNPA2B1, ERAL1, IGF2BP3, MSTO1, PRPF19, LGALS7, PDF, EED, FTSJ1, SMARCAD1, BAG4, POLE2, DSP, KSR1, ELAVL1, PIK3R4, UBAP2, CCDC146, TMEM126B, RACK1, BRCA2, HSP90AA1, DMKN, PXDN, LRPPRC, TRAP1, GET4, MRPS25, KIAA1671, NUBP2, IQGAP1, RFC5, SSR1, MYCBP, PRSS3, FADS2, PLCB1, PPP5C, PCK2, AP1M1, HNRNPL, PTCD3, ZNF281, XPO1, KRT6B, POLR2L, HK1, NUP62, USP47, RANBP9, IGBP1, UQCC5, TAF1C, SNRPE, SMC1A, PLOD1, SF3B3, ZFP36L2, STARD7, NOL11, STUB1, HSD17B4, NEU3, HSPH1, RPS2, MRPS14, RBPMS2, RPL23, DDX41, ARMCX5, RBM14, CCT6B, CISD1, WRAP73, DDB1, ARF6, CTSH, VPS26A, MRPL22, MYH14, HNRNPA3, RPS19, ALOX12B, PSMD2, RANGAP1, CERS2, MRPL10, HAX1, RPL32, MCM3AP, DDX6, HUWE1, UBAP2L, TRABD, RSAD1, CNOT10, ATP5MF, HNRNPA0, KHDRBS3, ALDH1A2, DNAJB1, FOXRED1, WDR41, DNAJB2, PPP6R1, HEATR1, IMP3, SHMT1, AFG2B, PSMC4, PDK1, BAIAP2, MRPS26, POLR1D, DCD, LONP2, POLR3B, DOCK7, ZBTB35, PABPN1, SON, VWA3A, MSH2, FKBP8, PRMT1, SQSTM1, LRCH2, NUMA1, MRPS28, PTPN13, DNAJB11, SNRPD1, NDUFAF4, NDUFV1, DNAJB6, SSX2IP, CEP44, RPL35, RCN1, PPP6R3, CANX, ZBTB33, RPL7L1, MRPL13, TUBA4A, HR, WDR75, MRPL44, MAGED1, KRT38, PABPC4, OR2A2, CCT6A, ETV3, HAUS6, PIGK, GTF2I, KDM1A, CDC73, VPS13A, UBQLN2, GTPBP3, RFC1, WDR35, EPRS1, ITM2C, STK38L, RPL7, LETM1, PNP, ATP1A1, EIF4E2, CUL3, YBEY, ALDH3A2, LARS2, CHPF, NUP43, GAK, MYO1D, RPN1, CSNK2B, EIF4ENIF1, SLC3A2, AHSA1, TECR, KIF20A, CRTC3, PA2G4, MRPL58, GFM1, MRPS23, GTF3C5, TRIM36, NUDC, RPL38, SRP54, COP1, TMBIM6, CYC1, RIOK2, RPL26L1, RRM1, DSG2, PIK3R1, DSC3, YEATS4, SEC23B, SMC2, ERBIN, GTF3C3, HPS3, PLEKHH3, RRP1B, DDOST, TUBA1B, FAM120A, MAP1B, YPEL5, RPS20, AHCYL1, SACK1H, SLU7, CUL2, SAMHD1, FTSJ3, PRR3, BCKDK, SCD, CDK17, HNRNPAB, METTL13, RBM39, POP1, APP, FAR1, COG7, SERPINB12, RAVER1, RBM7, PUM1, KRT17, H4C1, EEF2, TBL3, IFT172, APOB, SEC13, CLNS1A, PAFAH1B1, USP11, PFDN4, CHST14, TMED10, MRPL17, TSC22D3, AIMP2, HERC3, RPN2, RPL36, MARK2, NACA, SUGT1, ARHGAP22, DCAF7, LGALS3BP, CENPE, POLR2B, NDUFB9, DNAJC16, TRIM21, CCDC47, XPOT, GFPT1, ACSS1, SRSF3, MSI2, ELAC2, ACOT9, MADD, CST6, PEX1, NFKB1, PJA1, MRPL57, HNRNPDL, ASCC3, RBM4, DTWD2, TMX3, THOC3, DNA2, ELP3, NOP16, RPP30, PSMC2, CBR4, TTC1, RIMS2, CIRBP, RASSF1, S100A14, RBM41, FXR1, PDPR, HSPA2, PSMA2, POLDIP3, TGM3, MRPL14, RPL22, GTPBP8, LMNA, DDX17, PRPF8, NT5C1A, CDC7, PFDN5, RPS25, TP53, EIF2AK3, MXI1, SIPA1L2, CRY1, CORO1C, MCMBP, MRPL55, RPL13, AHR, ACTB, CUL1, EIF4G1, ZCCHC8, GALNT11, RPS29, HEATR6, CCT5, RPS23, HSPBP1, MRPS7, DIS3, ASNS, PISD, FRMD6, SORT1, KLHL17, TBL2, RPL17, PDCD2, AKAP13, MRPS6, CEP192, ABHD12, WDR12, ATP2A2, GRWD1, CETN3, SYBU, MLF2, FASTKD2, PNPLA6, HNRNPU, ILK, ABT1, SERAC1, SIK2, RFC4, TBC1D15, NME7, HEXB, LPIN3, CINP, MRPL20, NOL6, RFC3, HSD17B10, NFKB2, MTHFD1, NDUFA5, SSR3, MYL6, MRPL47, PIP4P1, TCF25, NOP56, CCSER2, GADD45GIP1, MGARP, ASPM, CALM1, MRPL1, MRPL12, MRPS15, NCOR1, DOCK1, CPT1A, GFRA1, MYEF2, AHCTF1, RPL35A, SF1, PRMT5, CDSN, DIMT1, EPB41L5, FANCI, HSPB8, COX16, MTFR2, RBM19, PAAF1, MRPS34, RIPK1, CEMIP, AEBP2, EPB41L2, GIGYF2, RPLP1, NCAPH, RPL26, PTGES3, MTREX, ZBTB24, PIGR, TGFBR1, RAPGEF2, CNOT9, ALMS1, HIVEP2

Column: mmc3.xlsx-LC-MSMS-Gene_names
Caption: Supplementary Material
Genes (1787): WDR82, PHF8, PLCB1, COPS6, RNF2, PSMA3, SRSF9, HOOK1, RPL23, C5orf15, ZBTB5, MRPS17, MRPL21, RANBP9, ELOC, LCOR, PSMC2, IGF2BP1, IMP3, RPN1, CDKAL1, P4HA1, PGAM5, RBM7, MRPS28, PIGK, COP1, SDHA, RRM1, NUDC, ASNS, GLG1, ALDH5A1, BTG3, FANCD2, CINP, NUP93, DDX5, NISCH, PCID2, CENPE, SLC25A5, DNAJC16, UQCRQ, HRNR, CSNK1D, INTS12, COX5A, RIPK4, AGK, MRPL32, DSC3, CCDC137, CHP1, AMBRA1, TBL3, MRE11, MYH14, CANX, FBRS, LRIF1, COL6A1, LARS2, PTPMT1, DNAJA3, FHOD1, HNRNPA2B1, CDC42, MYO5A, XRCC5, CCT7, EEF2, YWHAG, LDHB, AKAP11, RPL37A, P4HA2, LAS1L, PJA1, RPS24, POLDIP3, MRPL18, TRAP1, POLR2L, AGPS, EIF4E, MRPS10, ITM2C, PPOX, RASSF1, CEP350, KRT77, FASTKD5, FBXO5, WDR74, MRPL35, COQ8B, PSMC1, ARF4, MGA, PCBP1, CPT1A, NME7, RPTOR, PPP2R1A, GGNBP2, L2HGDH, HNRNPUL1, RPL19, SHMT1, POLDIP2, IGBP1, TXN, RPS3, VPS33A, TUBB3, BCKDHA, RPL29, HDAC2, AHSA1, S100A9, CERS2, TUFM, BSG, SPCS2, RPS26, SHMT2, YEATS2, NCOR1, PSEN1, RASSF3, NUP107, KRT18, HADHA, UHRF1, NUBP2, ALDOA, YME1L1, ALDH3A2, CORO1C, MED16, TGFB1, SRP9, INTS6, MUC19, RPS13, LRCH3, HEMK1, PSMG1, TRIP13, BAG2, MCCC2, MTR, RBM5, CNIH4, MXI1, POM121C, GNL3, CDIPT, LMNB1, GALK1, PRR5, ATP6V1H, GLA, ATF4, PA2G4, GIGYF2, MYH10, COPS4, PWP2, HNRNPH1, CIRBP, BYSL, PLEKHA5, NUMA1, HSPB1, EIF4A3, CENPL, KRT13, TRMT44, C2CD3, ZRANB3, KBTBD6, ALDH18A1, SRRT, PRKDC, RPS14, LINS1, BRCA2, COLGALT1, PPP6R3, ZNF589, CST6, MTHFD1, SCD, UTP4, KNL1, HNRNPH3, KIF20B, SMG5, SPTLC1, MRPL15, RPUSD4, GPATCH8, PRDX2, TELO2, MRPS11, NAT14, MTFR1, NOP14, ACSL3, NOL10, DNAJA2, SBF1, WDTC1, NDUFS7, FLII, LETM1, IDE, ATP5F1B, RFC2, CDC6, GFM1, VBP1, AKAP10, IQSEC1, ATP1A1, PGK1, SCFD1, ARCN1, SKIC3, IFT56, HIVEP1, RPL21, SUGP2, PNPLA6, PTOV1, ERLIN2, RPL7, CKAP2, LGALS7, CCDC47, ISYNA1, RPL11, EIF4A1, CTNNB1, TP53, ZNF100, CDK5RAP3, STK38, SRP19, PREB, MRPS16, PIK3R3, DENND4C, MRPL24, MTHFD1L, CPD, NOP56, CRY2, RBPMS, CLTC, SLC39A7, CAPZB, HAUS8, XPO1, POLR2C, TIMM13, DNAJC3, PTPN13, CEP78, ITPRIPL1, MAD2L1, KPNA2, GFRA1, PTGES3, RPL10, TUBGCP2, PSMD3, IGF2BP3, FNIP1, ZNF512, PCDH7, CCDC8, PFKP, PDK3, POLR2B, AHR, CHCHD1, POLR3D, ZFR, HEXB, ESYT1, ECSIT, VPS13C, KRT78, HLA-B, MRPL33, RPN2, NEU3, HAUS6, NDUFAF4, TRIM33, MRPL44, WDR6, NUBPL, VARS1, CACYBP, MRPL20, UBAP2L, YTHDC2, SKP1, NARS1, DNAJB12, NEU1, HSPA14, MAGED4, STK4, CDK9, DYNC1H1, TCAF1, GSTP1, URI1, EIF3B, RCC1L, DHRS7B, MAEA, SUZ12, HAX1, EMILIN3, OBI1, KRT9, ALMS1, PHB2, PSMD12, ABHD12, KIF1B, EEF1G, UBL7, WDR12, CTU2, ENY2, LARS1, HSPA9, CNOT9, SERPINB12, SNRPE, MAP7D2, MLF1, MRPS25, DYNC2LI1, EPB41L5, RANBP10, CCDC59, DHX38, KHDRBS3, NEK1, PFDN2, RPL5, RPS15A, HSD17B11, MICU1, WDR62, MGARP, SQSTM1, NR3C1, FLG, PSMA4, RPS5, ZNG1B, PKP2, NDUFB4, PATZ1, FUBP3, TBL2, SMC1A, ARG1, SNRPD1, ZC3H18, EEF1E1, MRPS14, CLTB, ELP2, PSMD4, YBX1, ESYT2, BHLHE40, RPS20, IRAK1, RPL32, GBF1, STIL, POLR3B, MAPKAP1, TENT2, NTPCR, DCAF13, UPF1, CEP170, CRY1, STK11IP, CUX1, KRT8, MRPL14, RFC3, COPE, PPP6C, TMLHE, UBE3C, POLE, HK2, TPI1, DIMT1, FECH, PLEKHG5, AURKB, PPHLN1, YTHDF2, PIP4P1, RPL28, TCERG1, MARCKS, LONP2, MRPL43, TMED10, WDR18, NOL6, ADNP, SF3B3, CISD1, CLASRP, PSMD13, TIMP3, PRPF8, CPSF1, CACHD1, ABCF2, LRPPRC, MRPS21, LRRC40, CCDC146, ALDH9A1, RFC4, RPL26, PDZRN3, TMEM161A, NME3, SIPA1L1, RADX, PDP1, RUVBL2, CTSB, RPL18, KIF4B, CDC45, MRPS26, DKC1, DYNC2I1, TUBB4B, SAR1A, POLG, RBM41, DYNC1LI1, RAD21, MRPL23, IFT172, CNOT7, DIPK1B, RAVER1, PRPS1, DIS3, GEMIN5, PABPN1, PIGX, LARP4B, PRKAR1A, SPIRE1, RPL6, ENO1, TRA2A, EEF1A2, CCT5, CAPN1, ATP5MF, WIZ, ZDBF2, UQCRC2, SMTN, GGCT, LRCH4, NUP37, RO60, RAE1, GBA1, PPT1, FOXG1, RBM39, RMND5A, RPS10, SUPT16H, DTWD1, SEC16A, NOP9, PNKD, PIK3R4, CALML5, CGRRF1, TUBB6, USP54, YWHAQ, MRPL17, KRT14, PDCD2, CERS1, DNAJB11, SETD2, NDUFS2, MSH2, ACOT8, HACL2, SERPINA12, YWHAH, PALM2AKAP2, FKBP5, PIK3R1, DAZAP1, TIMP1, HNRNPF, PABIR2, ALDH1B1, PXDN, CRTC3, BAIAP2, FBL, RBPMS2, CCT3, NEFL, MCM5, PTS, NUP98, MRPS22, EIF2S3, DDX6, SFXN4, LPCAT1, CTSC, NSUN5, ARMC8, LLGL2, RPL7L1, NGDN, SRSF3, PDF, MRPS35, ANGEL2, NT5DC2, DHX15, SNRPD3, METTL17, BAG3, PSMC4, BAG5, RARS1, PBDC1, PLEKHH3, BAG6, HNRNPAB, DNAJB1, GTF2I, AHCYL2, DHX9, GGCX, PYGL, SLX9, NDUFS3, HLA-A, PPP1R15B, EEF2K, MRPS15, PDCL3, TUBB2A, FAF2, MRPS24, CDKN2A, ZNF146, RBFOX2, EPS8, PABPC1, RPL14, RPSA, SEC61A1, SLC3A2, PHGDH, NEK4, RSU1, PEX1, PRPS2, RTCB, PIK3R2, FASN, TAF1C, NAT10, KRT2, PRRC2B, GDAP2, ITPRIP, AKAP13, EIF3D, HLTF, BTRC, SMG7, S100A14, DNAJB6, ABCB7, SETD5, TIMM44, DHX30, ABTB2, ZCCHC8, RBX1, SINHCAF, SAV1, NUP133, ARMC6, KRT1, ARHGEF2, GDI1, AUP1, ILF2, HSD17B12, MCM3AP, MRPS6, SRP72, CDC25A, HNRNPUL2, PAFAH1B1, RBM4, QPCTL, TMCO1, CKB, TRMT2A, RPL4, MLF2, AKAP8L, MRPL55, HSP90AA1, ZNF3, MSH6, VIM, AAR2, AIMP2, VTN, DUSP11, ME1, POP1, PCMT1, MRPL3, VPS4A, FOXN2, NME1, ACTR1A, MAP7D3, JUP, CALU, HUWE1, YWHAZ, ERH, PISD, LACRT, MGST1, FBXL3, MRPL10, CCT8, SMC3, RPS6, BBS1, ACTR2, ELMO2, TCP11L1, PSMB3, RAB39B, NCBP1, PLCH1, MRPL27, EZH2, ACTBL2, SF3B2, RPL17, PRDX1, LPCAT4, CUL2, NFKB2, AARSD1, MYL6, MED17, NUP62, NDUFS1, EIF4G1, MYCBP, PFDN6, RANGAP1, AP1M1, OR2A2, THEM6, TRIM21, FPGS, FAM53B, PPIL3, GADD45GIP1, UGGT2, CDK1, GLUD1, MRPS23, SNRNP200, BCOR, VPS13A, PPP5C, ACTB, CTSH, FTSJ1, INPP5K, SON, B4GALT7, WDR13, RIF1, DDA1, IRS4, KRT4, MKS1, HDAC1, MCM7, STARD7, ANKHD1, MTO1, APP, HADHB, RPL26L1, KRT16, UBQLN2, TEX264, SYNCRIP, APOA1, ACBD5, PDHA1, PSMA7, ADAR, MARK3, CCT6B, TASOR, SSR1, RBMXL1, CHPF2, HERC3, HASPIN, ATP5MK, MRPL48, MRPL38, EML4, BLMH, POLD1, TMEM33, MOV10, PABPC4, MRPS18A, GLI3, RPAP1, MRPL47, DOP1B, LPIN2, NSUN2, ATP6V1A, DCAF7, NKAP, NOC4L, IVNS1ABP, RICTOR, DENND6A, PGRMC1, PDPR, ELP3, KIF20A, ARIH1, FAM216A, COPA, TROAP, MRPL34, CRTC2, IGLL5, TUBA1C, CCSER2, RPS18, RBBP7, CDC73, TPP1, SEC24A, INTS8, KIAA0232, HERC4, EFR3A, PKN2, ATF6, PSD3, RPL30, SLU7, COPS3, MRPL39, MYO9A, TUBB2B, RPL18A, MAN1B1, LAMP1, ATP2A2, MRPL53, BOP1, EIF3I, BLTP3A, DCD, DNAJA1, PDE7A, OSTC, CLINT1, MCMBP, HAUS3, PAAF1, PRPF39, SNW1, REST, ACSS1, CEMIP, RPS8, NKTR, ZNF24, NOP10, FEM1B, UBAP2, SERAC1, CNOT2, EPRS1, TMED5, IQGAP1, CLPX, FAM219A, KRT5, RPS23, HSPA4L, SRP68, VRK2, TARS1, TFAP4, YBEY, ASPH, TRIM28, RARS2, SMC2, AHCYL1, NDUFV1, LRRC59, JCHAIN, STX5, HAUS7, GNAS, MLST8, TUBGCP5, FUCA2, SUGT1, PCK2, KIF14, ZFP36L2, UBL4A, FKBP4, DDX51, MECOM, COPB2, RBM19, WNT3A, KLHL17, PCMTD2, ERBIN, MRPL30, PFKL, METTL13, TUBGCP4, CHAF1B, FLT4, AZGP1, AMOT, FAM53C, EIF4G2, RUSF1, SF3B6, NUP85, USP37, CBARP, HNRNPD, SACK1H, ABCE1, POLR1B, HSD17B4, MAGED1, ACADM, POLRMT, MTBP, MYC, ERAL1, THAP11, TRIM32, RPS12, CDC7, RAB29, FTSJ3, RPS11, TSC22D3, MANF, KHDRBS1, DSP, ATP5F1C, MASTL, HOOK3, PRPF19, GART, HNRNPC, PRMT5, GET4, ELAVL1, RPP30, DYNC2I2, SMPD4, PI4K2B, DDX17, CAMK2G, FAM120C, PARP1, MRPL22, SLTM, CCP110, HSPH1, PUM1, RBM4B, MKI67, NMD3, VDAC1, GTPBP8, TSHZ3, MAP7D1, SMN1, DYNLRB1, TANGO6, EED, CCT6A, RPS27L, ELAC2, PNP, NIP7, GPRASP2, AKAP8, HPRT1, AFAP1, NUP214, RAB39A, WDR36, ODR4, WDR37, SYBU, WDCP, MON2, GARRE1, CTNND1, HAUS5, SORT1, PLOD1, DMAC2, DARS2, FOXRED2, SARS2, MYO1D, MRPL41, MTHFD2, CSNK2B, N4BP2L2, MRPL49, NDUFB9, NDUFA9, RPL13, NRIP1, MDH2, PSMA6, NDUFB10, BCLAF1, ARL1, MAST2, RUVBL1, IARS2, PRR3, NONO, GTF2IRD1, COX16, RALA, FBXW2, EVI5L, SLC25A10, STK38L, SUCLG1, ASCC3, EML5, CDK5RAP1, HEATR6, KPRP, ALOX12B, FASTKD3, RFC5, FUS, ATP2B1, DNAJC7, ESS2, POLR2A, HNRNPA0, NT5C1A, AHSG, HSPBP1, IGF2BP2, DMKN, TESK2, NRDC, SPCS3, ZNF644, CNP, EIF2AK3, RING1, RPL31, HJURP, FLCN, BCAP31, MAP3K7, RPL35, TUBB, DHX8, ILF3, KRT17, PTCD1, HEATR1, HPS3, BCS1L, BAG1, DDX27, TUBA4A, MRPL46, KANK2, LYZ, RBM14, HSD17B10, FOXC1, ZNF326, ZNF430, APOBEC3F, PASK, OAT, SLC27A4, GPN1, HSPB8, ZIC2, KIF18B, IMPDH2, WRAP73, SRP14, MRPL28, THOC3, WEE1, DNAJB14, SEC13, RANBP2, KDM2B, FAM193B, ATAD3A, RAD51B, PSMB1, ISG15, SEC23B, PSMA1, RPS27A, IDH3A, BORA, MRPS12, CDC25B, STIP1, CHEK1, FOXRED1, PSMD8, IFT140, CNOT8, FAM120A, MRPL58, CNOT11, SMARCAD1, NAV1, COX7A2, NELFB, PFKM, KPNA1, NAP1L1, MTPAP, RPS25, ATP23, BCKDK, NDUFA8, CLSPN, PFAS, COXFA4, TRAM1, YPEL5, GALNT11, RPP38, HDHD5, MAGT1, H4C1, POLR1A, SLIT2, PTCD3, S100A11, SMARCD2, USP47, MRPS31, SEC61B, GSN, COPS8, CENPH, HLA-C, ILK, MT-CO2, POLR1C, HSPA1A, TMEM70, AFG3L2, ATP5F1A, ITM2B, TRUB2, PAN3, PSMA2, LRCH2, NUP50, RIOK2, SPRR1A, PRH1, CDK18, NUP160, OSGEP, DHX16, COPB1, TRMT1, RPL27A, RPL13A, LIMS1, FAU, HNRNPM, CDSN, MRPS18B, ZBTB24, RNF115, CCT4, TFB2M, DNAJC10, FASTKD1, FKBP8, EIF4E2, SSRP1, LTN1, RPS15, MARK2, SLC25A22, MRPL50, PRSS3, PSMB2, TSEN34, ARL8B, MRPL2, COQ8A, RPLP1, PSMD1, GFPT1, NUP88, TKT, DDX41, POLR3A, MRPL13, TIMM50, EIF3E, FBXW11, PDCD5, PANK4, MRPS27, VCP, TAF1B, EMC1, CAPN2, MAP1S, APC, DYNLL1, CAD, TUBB4A, RPL23A, FASTKD2, PRPSAP1, POF1B, RECQL4, PAICS, ATG13, ALDH1A2, HNRNPA3, TCP1, EFTUD2, NCAPH, ECT2, MRPS5, ERCC6L, FBXL12, NUP188, RAD51C, NCCRP1, FANCI, DLD, STAT1, KRT6B, NOP58, RSAD1, FXR1, DIPK2A, PCGF5, PCGF6, DDX52, GPATCH4, RNGTT, HNRNPDL, EIF3J, WDR77, MRPL9, DMD, SEC11A, DAP3, HIVEP2, PSMB4, UTP15, ZW10, TTC14, MYEF2, SNRPF, KSR1, ZBTB34, KIAA1586, AFG2A, UBE2G2, ALDH1L2, C6orf120, NDUFA13, RAN, DMWD, MCM4, TAB1, OGT, RPS9, UQCC5, SRPRB, POLE2, CCT2, SLC25A6, GEMIN4, RPL3, SDF4, EDEM3, RPAP3, ETFA, PRP4K, MRPL57, GBP1, PPP6R1, IQCB1, DSG1, SPRR1B, TMX3, TUBGCP6, RNF34, WDR35, NRP1, HSPA1L, MADD, SERPINH1, PSMD11, UXT, MRPS7, ANXA2, FARSA, RAB11FIP4, PSMD14, TCF25, SPNS1, STAU1, ARHGAP22, KPNB1, COX20, TMEM126B, CASP7, GUSB, TMEM165, WRNIP1, PTGES2, PSMC5, TUBGCP3, RAB8A, GCAT, NFE2L1, INTS1, EMD, MKLN1, P4HB, IPO8, SBSN, GTF3C4, MTREX, DECR1, TIMM8A, ETV3, UBR4, EIF4ENIF1, MAX, DNA2, MCM3, MRPL4, NUP153, ERCC2, TARS2, IL17RA, DHX40, CALM1, WDR41, SF3B4, NFE2L2, MAPK8IP2, RCN1, NUCLEOLIN, PEAK1, TMEM131L, NOL7, CUL3, TAF6L, WDR75, BMS1, RIPK1, OCRL, APEH, DLG5, ACLY, COMMD4, RRP1B, FLG2, FLNC, MRPS18C, RPL7A, RAF1, TTC27, HR, PI4KA, SFN, UBE2R2, CDK17, PLAA, CHD8, SSX2IP, C1QBP, HNRNPU, TRAPPC8, PRMT1, XRCC3, RPL35A, AIFM1, PFDN1, DSC1, CNOT3, CPS1, AAAS, KPLCE, LARP1, GATD1, CLPB, COG7, PLD2, SND1, DHCR7, CHPF, PAF1, TGFBR1, DDX21, MSTO1, AMER1, UBE3D, MRPL1, DNAJB5, SPART, PPP4C, EIF2B4, ZNHIT6, ARMCX5, DNAJB2, EPB41L2, PER1, ACTG1, ACOT9, CDK4, ARF6, ZCCHC3, ZNF281, IDH3B, RPL9, MYH9, AIP, GID8, MZT2A, MRPS2, TTC1, ENPP1, TSPYL1, ATAD3B, KRT23, SEC22B, SCO2, PDCD4, PIGR, MAP2K7, CASP14, ZNF195, ALG13, NDUFS8, PFDN5, KIAA1671, GRIP2, RPL36, ARHGAP12, AARS2, MYO9B, DGCR2, AP2S1, CDC34, CDK5, NDUFA5, GALNT12, AHCTF1, NEK3, SF1, ATXN2, TTC4, AATF, SUN2, MYO10, MTERF3, ALB, CEP44, DDX28, ALDH2, MRPL11, RPL8, XRCC6, ECM1, PKM, SIK2, NCAPD3, MTFR2, GCDH, E2F6, MLLT11, DPH1, FAM217A, CUL1, RPS19, LARP1B, ZNF655, QTRT2, HK1, CAT, LGMN, MAP3K5, SEC23A, PER2, STUB1, ELOB, RPL15, SAMHD1, NAMPT, TRNAU1AP, CBR4, MRPS30, ZBTB35, MED12, PARS2, LRBA, RIMS2, LDHA, PDHB, USP11, PSMC6, TECR, WARS1, MRPL19, DDX20, DGKE, KTI12, DDOST, TATDN2, ANKMY2, CHTF18, UBA1, PYCR2, FBLN1, VWA3A, PCNA, SENP5, HS2ST1, MAST3, NUP43, DOCK7, SLC7A5, FAR1, IQGAP2, PSMD6, LLGL1, TMEM209, RPL22, HSPA5, EEF1B2, CYP51A1, CNOT10, RALY, RCN2, PYCR1, MRPS34, HSPD1, TRIM9, RNASEH2A, RPUSD3, STK3, RBM10, HELZ, RPL24, BAG4, LPIN1, TRMT11, MELK, BCKDHB, TIPRL, ZKSCAN1, POLR1D, THRAP3, RTKN, CNNM3, C1orf198, MRPS33, MSI2, KRR1, DDX3X, HSPA8, PJA2, RER1, SSH1, KRT6A, PPAT, HSP90AB1, DHFR, TYK2, NDUFAB1, LMNA, MTFR1L, NCDN, TGM1, NGRN, NACA, LGALS3BP, KRT31, DHTKD1, RPS27, FABP5, DHCR24, IARS1, NUP205, HNRNPK, GANAB, SF3B1, SPMIP4, KIF11, PIK3C2A, RPL27, ERF, RBMX, MRPL12, CBX4, SLC25A3, SNRPD2, LPIN3, TP73, MTMR1, PLEC, SBF2, TUBG1, TOP2A, UBE4B, GAK, EXOSC2, NFKB1, GAPDH, MRPL42, NOL11, GRWD1, PPM1B, PRDX6, HNRNPH2, PDRG1, MATR3, SLC25A13, XPOT, SSR4, NOP16, RBBP4, PDCD6, GRM4, PRRC2A, ASCC2, A2M, HNRNPL, FADS2, PFDN4, GGT7, SSBP1, DTWD2, KDM1A, RPLP2, PHLDB3, APOB, POLR2E, GTPBP6, PCSK6, KDM3B, PLEKHM3, TBC1D2B, MAP1B, NLRX1, E2F7, ZSWIM8, ACAD9, USP19, CBX6, PDK1, FRMD6, EGFLAM, SALL2, SLIRP, EIF2B3, DPM1, TOR1AIP1, PCBP2, ZNF106, SNAP47, KIAA0586, SRP54, RELA, MAGED2, HPS6, TMBIM6, CFAP20, VWA8, DARS1, PTPN14, TRIM36, D2HGDH, CLNS1A, MRPS9, ZBTB33, TBC1D4, GTPBP2, NOL9, HNRNPA1, RACK1, SENP1, DOCK1, YWHAE, RPS28, KRT38, GDI2, ELP1, RPS16, TACC1, MSI1, ASPM, PHB1, PSMD2, SIPA1L2, MRPL16, TIAM1, CDC42EP1, HNRNPR, SCO1, CHTOP, CCAR2, RPS3A, YTHDF1, KRT19, KRT10, MRPL37, APPBP2, RPL38, DMAP1, AFG2B, RPS4X, PZP, STRBP, HBB, GCN1, YEATS4, RPS29, MAP7, TGM3, KCTD12, HECTD1, CEP192, WDR11, SMC4, CHST14, PRR14L, DDB1, DCAF1, RCE1, GTPBP3, PIGT, BAX, CETN3, CLASP2, DCAF8, TRABD, GMPPA, CSTA, DSG2, LAGE3, IQGAP3, MRPL45, SDF2L1, RPL12, ATG2B, SP1, PKP1, WWC2, MRPL40, PSMC3, RPL10A, HSPA2, PALD1, RFC1, HSPA4, RHBDD2, SSR3, MOGS, WDR59, UTP14A, UBE3B, DENND4A, ZNF395, MAPK6, SLC25A11, GTF3C5, VPS26A, GTF3C3, PTDSS1, YWHAB, TBC1D15, CNOT1, HACD3, KRT80, NEDD8, CYC1, AEBP2, SACK1D, RAPGEF2, MRPL51, DNAJB4, UBR5, PSMA5, CISD3, TMEM263, ABT1, NYNRIN, ARAF, NDUFAF3, RPS2, TARDBP
